Gene lists read by software from the paper's tables and supplementary files (Rummagene). Names were converted to human gene symbols, whatever the organism studied; row order is not kept.

Genes (10): ZEB2 SLC38A4 MYC PAPPA CDK6 VEGFA SLC38A1 TBP TP53 SLC38A2
Column: MNFR-61-na-s003.docx-0-Gene
Caption: Supplementary Table 1. Primer sequences used for qPCR. hPL: human placental lactogen, PAPP‐A: Pregnancy associated plasma protein‐A, hCG: human chorionic gonadotropin, HSD: hydroxysteroid dehydrogenase, TBP: TATA‐box binding protein, CDK6: cyclin‐dependent kinase 6, MYC: v‐myc avian myelocytomatosis viral oncogene homolog, ZEB2: zinc finger E‐box binding homeobox 2, TP53: tumor protein p53, VEGFA: vascular endothelial growth factor A. Supplementary Table 2: Demographic and biophysical data of TEENs study participants for QPCR analysis. Median (range) value given unless otherwise stated. BMI: Body Mass Index; IBC: individualised birthweight centile; RBC: red blood cell. Mann‐Whitney test (continuous variables), Fisher's exact test (categorical data). Supplementary Table 3. Target sequences used for miRNA specific qPCR. Supplementary Table 4: Demographic and biophysical data of TEENs study participants for miRNA array analysis. Median (range) value given unless otherwise stated. BMI: Body Mass Index; IBC: individualised birthweight centile; RBC: red blood cell. Mann‐Whitney test (continuous variables), Fisher's exact test (categorical data). Supplementary Table 5. Demographic data of TEENs study participants for placental analyses. Data are median (range) unless otherwise stated. BMI: Body Mass Index at time of booking to antenatal care; RBC: red blood cell. Mann‐Whitney test (continuous data), Fisher's exact test (categorical data). *p<0.05, **p<0.01, ***p<0.0001  Click here for additional data file

Genes (8): IGF2 BCL2 TP53 MYC CDKN1B CDK6 BCL2L11 CDKN1C
Column: MNFR-61-na.nxml--Gene_symbol
Caption: Known (experimentally validated) target genes of miR‐222‐**3**  Gene targets for folate‐sensitive miRNAsMYCZEB 2CDK6VEGF ABCL2BCL2L11CDKN1BCDKN1CTP53ZEB 1IGF2

Paper: PMC5573923
